Paper: PMC2846849
Gene lists read by software from the paper's tables and supplementary files (Rummagene). Names were converted to human gene symbols, whatever the organism studied; row order is not kept.

Column: mv-v16-518.nxml--Gene_Location; mv-v16-518.nxml--Gene_name
Caption: variations in ND2 and ND3 were found to be statistically significant (p value <0.05; **Table 4**)  With p-value and Relative risk at 95% confidence interval by using Pearson χ2/Fisher’s exact test for non-synonymous sequence variations in different mitochondrial genes in PCG and controlsND1ND2ND3ND4ND4LND5CO1CO2CO3CYBATPase6ATPase8Others
Genes (9): MT-ND5, MT-ATP8, C2, MT-ND4, MT-ATP6, MT-ND1, MT-ND2, MT-ND3, MT-ND4L
